Gene lists read by software from the paper's tables and supplementary files (Rummagene). Names were converted to human gene symbols, whatever the organism studied; row order is not kept.

Genes (52): ABCA6, ABCA8, AOX1, BMP6, BMP8B, BNC2, C1QTNF3, CD37, CD48, CDKN2B, CHI3L2, COL4A5, DCN, DENND2D, DHRS3, DISC1, FBLN2, FMO2, FMOD, FNDC1, FYB1, GAS1, GFRA1, GPM6B, HCST, ISLR, LGI4, MAN1C1, MFAP4, MN1, MOXD1, NCS1, NINJ2, NLGN4X, NR1H4, OMD, OSR1, PLP1, PRELP, RASGRP1, RASSF5, SEMA3B, SEMA3C, SFRP4, SLC2A9, SMOC2, SYNDIG1, TGM2, TMEM178A, USH1C, ZC3H12B, ZFP36L2
Column: pone.0158043.s003.docx-0-Target_gene
Caption: the expressions of the identified miRNAs were negatively correlated with their predicted mRNA targets (**S1**)  Results of integrated analyses of upregulated miRNAs in vitreous humors of PDR with PVR patients and downregulated mRNA expression profiles in human active fibrovascular membrane (FVM of PDR).PDR, proliferative diabetic retinopathy; PVR, proliferative vitreoretinopathy; FVM, fibrovascular membrane.(DOCX)  Click here for additional data file

Genes (51): ADAMTS9, CACNA1S, CETP, COL18A1, DLL4, DOCK6, DPYSL4, DYSF, EFNA1, ESM1, ETS1, FLNA, GPX7, GSTM3, GZMB, HEYL, HSD11B2, KCNAB2, KCNJ2, KCNJ8, KCNN2, LZTS1, MARCHF4, MCAM, MINDY4, MTSS1, MYO1B, NID2, NME1-NME2, NRXN2, OLFML2A, PCDH12, PDGFB, PLVAP, POC1A, PPEF1, PRMT2IP, PTPRM, RARB, RASSF2, SCAMP5, SEMA3F, SH2D3C, SPRY4, TACC2, TAFA3, TGFB3, TIPE1, TNFAIP6, TSPAN18, TUBB4B
Column: pone.0158043.s004.docx-0-Unnamed_1
Caption: of the identified miRNAs were negatively correlated with their predicted mRNA targets (S1 and **S2**)  Integrated analyses of downregulated miRNAs in human vitreous of PDR with PVR and upregulated mRNA expression profiles in human active fibrovascular membrane (FVM of PDR).PDR, proliferative diabetic retinopathy; PVR, proliferative vitreoretinopathy.(DOCX)  Click here for additional data file

Genes (54): ADAMTS9, CACNA1S, CDH5, CETP, COL18A1, DLL4, DOCK6, DPYSL4, DYSF, EFNA1, ESM1, ETS1, FLNA, GPX7, GSTM3, GZMB, HEYL, HSD11B2, KCNAB2, KCNJ2, KCNJ8, KCNN2, LZTS1, MAP3K7CL, MARCHF4, MCAM, MINDY4, MTSS1, MYO1B, NID2, NME1-NME2, NRXN2, OLFML2A, PCDH12, PDGFB, PLVAP, POC1A, PPEF1, PRMT2IP, PTPRM, RARB, RASSF2, SCAMP5, SEMA3F, SH2D3C, SPRY4, TACC2, TAFA3, TGFB3, TIPE1, TMEM204, TNFAIP6, TSPAN18, TUBB4B
Column: pone.0158043.s004.docx-0-Target_gene

Paper: PMC4924816
